Gene lists read by software from the paper's tables and supplementary files (Rummagene). Names were converted to human gene symbols, whatever the organism studied; row order is not kept.

Genes (5): CDKN2A, KRAS, PTEN, STK11, TP53
Column: 13014_2015_Article_514.nxml--Unnamed_1
Caption: data of the radiation response after simultaneous MEK and PI3K/mTOR inhibition, we treated glioblastoma SNB**1**  Mutations of known cancer genes in the glioblastoma SNB19 and the lung carcinoma A549 cell lines [30]CDKN2APTENTP53KRASSTK11

Paper: PMC4619315
